Paper: PMC3448551
Source: Rummagene, which extracts columns of genes from supplementary tables. Genes are given as human symbols even where the study used another organism, and not in the table's order.

Column: v1.xml-Table_2-Gene
Genes (55): CHI3L1, LGALSL, DTNBP1, KRT23, RNF144B, NAMPT, HERC5, CEACAM1, KCNJ2, SGPP2, PIK3AP1, PLXNC1, SERPING1, IFIT1, BCL2A1, TNFAIP6, BTNL8, SLAMF7, LIMK2, QPCT, P2RY13, DGAT2, IFIT2, IL1RN, PI3, ETV7, CLEC4E, MXD1, OAS3, IFI6, CHST7, ORM1, TREM1, NBN, NEURL3, IRAK3, LRG1, HCAR3, UPB1, SLPI, FXYD6, CD274, FPR2, FFAR2, AQP9, FCAR, ORM2, SIGLEC5, APOBEC3A, ZCCHC2, IFIT3, SERPINA1, FAS, TNFSF10, CFB

Column: v1.xml-Table_3-Genes_n_42; v1.xml-Table_4-Genes_n_19; v1.xml-Table_5-Genes_n_42
Genes (9): ACTB, IFIT2, PI3, IFI6, TNFSF10, FFAR2, ORM1, IL1RN, CHI3L1
